Paper: PMC6774819
Gene lists read by software from the paper's tables and supplementary files (Rummagene). Names were converted to human gene symbols, whatever the organism studied; row order is not kept.

Column: v1.xml-Table_1-Gene
Genes (18): BCL2L12, BRD2, DLL3, HNRNPU, ITGB6, LAMC2, LFNG, MAML1, MECOM, MFNG, MLH1, NEDD4L, NIPAL1, NOTCH1, PRKDC, PSEN2, RAPGEF3, TNFRSF19
